Paper: PMC3663101
Gene lists read by software from the paper's tables and supplementary files (Rummagene). Names were converted to human gene symbols, whatever the organism studied; row order is not kept.

Column: gb-2013-14-4-204.nxml--Candidate_gene
Caption: to identify and study the first genes implicated in speech and language disorders (Table **1**)  Neurogenomics of speech and language: summary of key genes discussed in the articleFOXP1FOXP2CNTNAP2ELKS/ERC1GNPTABGNPTGNAGPACMIPATP2C2SETBP1
Genes (9): ATP2C2, CMIP, CNTNAP2, FOXP1, FOXP2, GNPTAB, GNPTG, NAGPA, SETBP1
